Paper: PMC4464753
Gene lists read by software from the paper's tables and supplementary files (Rummagene). Names were converted to human gene symbols, whatever the organism studied; row order is not kept.

Column: pone.0128720.s004.xlsx-Table_S4-Table_S4_Complete_list_of_genes_uploaded_to_IPA_for_ME
Caption: to 231 (up: 129, down: 102) and 166 (up: 78, down: 88) for ME (**S4 Table**)  Complete list of genes uploaded to IPA for ME.(XLSX)  Click here for additional data file
Genes (191): HORMAD2, MYH13, PLAUR, C1QTNF3, RDH14, BMP2, OR10W1, GREM2, SYNM, GABRA6, ADAM28, SOSTDC1, ACVR2A, PDE1C, PRAP1, FGFR4, EXT1, CGN, FMOD, BCLAF1, CYP2C19, OR4N4, CLDN6, TPO, NTSR1, CPB2, RPL39L, SERPIND1, MAGT1, LEPR, FMO3, CDKN2C, ADIPOR2, CD36, SLC12A7, TTR, FERMT1, SEPHS1, MAML1, NUBP1, CSN3, CCR1, DHRS7C, IL1B, PCOLCE, TMPRSS5, KCTD11, HOXC11, TNF, PCSK6, KIF18B, TPM2, SLCO2A1, SLC5A1, CD300C, MNAT1, FGF5, IFNA16, SGPP2, ZKSCAN4, ASAH1, SLC6A18, SAMD8, MED13L, ELF1, HOGA1, MMP3, CXCL13, CELA3B, LRP1B, TFAP2A, CA5B, MTUS1, SMURF2, CCL19, MMP9, CD7, PTPRQ, OR5T3, CYP2E1, FAP, THBS2, IGFBP2, POLE2, PTGER3, LYVE1, NTNG1, PPP1R17, MDP1, MTMR4, AIDA, CLDN4, COL3A1, SIGIRR, SLC22A7, CNMD, SPINK1, C6, HECW1, FLT3LG, ESR1, IL31RA, ITGA8, PTGDS, HGF, CBLN1, PLA2R1, ESM1, A2M, ALDH1A2, GALNT3, MLANA, CD177, CH25H, PPARG, CXCR6, PLA2G2A, SLC13A3, COL1A1, BMP5, PTPRK, COL1A2, CSK, OR6K3, OGN, SETBP1, HMGCL, ATP4A, OR51I2, CELA1, CDH1, POLD4, PLG, LIPG, UBD, TDRD9, HPGD, CRABP2, MAPK15, ASGR1, MCM10, SDS, FOXC2, SENP1, SLC25A20, ITPKC, APOE, SNTB1, EMP2, NID2, GPR31, FABP4, SCARA5, DUSP3, PRKG1, AS3MT, PDCD10, ATP11B, OSR1, EPO, NKX2-6, NR5A1, SLC5A5, FABP1, TSSK2, INSRR, PRL, VSX2, B4GALT6, IRS1, INMT, LAMC1, BCL2, PRRX2, NUPR1, C1S, CTRB2, IRX3, KL, IGF2, B4GALT1, NOS2, SLC6A13, BRCA1, BTN3A2, CLSPN, CERS2, RDH16, OR10P1, ARRDC4, ZP2

Column: pone.0128720.s005.xlsx-Table_S5-Table_S5_Complete_list_of_genes_uploaded_to_IPA_for_IE
Caption: down: 102 and 166 (up: 78, down: 88) for ME (S4 Table) and IE (**S5 Table**)  Complete list of genes uploaded to IPA for IE.(XLSX)  Click here for additional data file
Genes (143): PTHLH, PLA2G2A, OR1B1, IRX1, OR1L8, MAN2A1, MMP9, PRC1, HGF, AGTR2, SOSTDC1, TICAM2, PDCD1, TBX1, TMEM163, IGSF9, CYSLTR1, CRY1, HORMAD2, NPHS1, EPHX2, LCT, SGCD, TTR, CD300C, NCR1, SPINK1, OR4A15, OTX2, PALLD, PRLR, SOX6, MMP27, SNAI2, CDKL3, CXCL1, OSBPL2, CYP3A4, LDB2, GTF2A1, SERPINB5, FERMT1, ENPEP, IL10, CTNNA3, TNNT3, TEX11, GLE1, OXT, ST6GAL1, SMC2, GALNT3, SLC25A37, CLTRN, KCNK2, KNSTRN, EXT1, ASIC3, HLA-DRA, LAMC2, EN2, FBN2, PGLYRP3, OR4C3, KLK1, CKM, FGB, AGTR1, BCL2L11, SLC7A2, TREML2, CYP2E1, POSTN, SNX17, COL9A1, PAK1IP1, MYOZ2, SORD, SGO2, SOAT2, ALKBH3, AIDA, IRF8, INVS, TEX12, PLSCR4, VWA7, GGTA1, FZD6, ASIP, KCNE4, SIX3, TCP1, IDO2, SRP54, IQGAP1, ACE, DNAH11, ACHE, GDF15, HDAC4, SMURF2, IL1R1, RNPC3, SLC36A2, STEAP1, HLA-DOA, GUCY2D, ITGA5, OR5C1, LDLRAD3, HS6ST3, ABCA12, ROBO2, OPRL1, BLK, IL13RA2, MFRP, MOK, SGCZ, PTGFRN, GFAP, MTHFS, CHRNA1, ADIPOQ, LAMA2, SERPINC1, CAV1, UBASH3A, ADSL, ADRA2B, PHACTR2, CHRNA6, CR2, DPH3, GART, SLC34A1, NR1I3, ARRDC4, SLC13A1, GLP1R, CD200R1, WNT6
